Paper: PMC12711380 (part 5 of 7)
Source: Rummagene, which extracts columns of genes from supplementary tables. Genes are given as human symbols even where the study used another organism, and not in the table's order.

Column: CTM2-15-e70541-s008.xlsx-FB3_AMA_vs_CTR_diff_Down_Gene-GeneName
Genes (1986): A1BG AAAS AARS1 AASDH ABCA5 ABCB7 ABCC8 ABCC9 ABCF2 ABHD10 ABHD12 ABHD13 ABHD14A ABHD17B ABITRAM ABRACL ACADM ACAP3 ACAT1 ACAT2 ACKR3 ACO1 ACOX1 ACP5 ACTA2 ACTN1 ACTR10 ADAM12 ADAM33 ADAMTS10 ADAMTS17 ADAMTS19 ADAMTS3 ADAMTSL5 ADARB1 ADCY1 ADGRA2 ADGRA3 ADGRE5 ADI1 ADIPOR1 ADIRF ADISSP ADNP2 ADO ADSL AGA AGAP1 AGK AGO2 AGTRAP AIP AK1 AK3 AK6 AKAP7 AKAP8 AKNAD1 AKR1A1 AKR1E2 AKT2 ALAD ALAS1 ALDH18A1 ALDH2 ALDH6A1 ALG2 ALG3 ALG5 ALG8 ALKBH2 ALKBH3 ALKBH5 ALKBH6 ALKBH8 ALMS1 ALYREF AMMECR1 AMMECR1L AMOTL2 AMPD3 AMZ2 ANAPC10 ANAPC15 ANGPTL1 ANK2 ANK3 ANKRD16 ANKRD23 ANKRD35 ANKRD36C ANKRD39 ANKRD42 ANKRD6 ANKRD65 ANKS6 ANO6 ANTXR2 ANXA13 AOAH AP1S1 AP5M1 APBB1 APEX1 APH1A APH1B APOA1 APOC1 APOLD1 AQP3 AR ARF5 ARF6 ARFGEF2 ARFRP1 ARHGAP1 ARHGAP17 ARHGAP23 ARHGAP32 ARHGAP9 ARHGDIA ARHGEF10 ARHGEF17 ARHGEF3 ARID1A ARIH2 ARL10 ARL4A ARL5A ARL6IP1 ARL6IP4 ARL8A ARMC5 ARMCX6 ARMH4 ARRDC4 ASAP2 ASB1 ASB3 ASB7 ASF1A ATAD2 ATAD3C ATF1 ATF3 ATF5 ATF7IP2 ATG101 ATG13 ATG16L2 ATG2B ATG4B ATIC ATN1 ATP10A ATP11C ATP13A1 ATP5IF1 ATP5PB ATP5PO ATP6V0A1 ATP6V1F ATP8A1 ATP8B2 ATPSCKMT ATXN10 ATXN2L AURKAIP1 AVPI1 AVPR1A AZI2 B3GALT6 B4GALT3 B4GALT7 BABAM1 BACE2 BACH2 BAG2 BAMBI BANF1 BAX BCAT2 BCKDK BCL7B BCL7C BEND6 BHMT2 BIN2 BIN3 BIRC3 BLOC1S2 BLOC1S4 BLTP3A BMERB1 BMP2 BOLA1 BOLA2 BOLA3 BORCS7 BORCS8 BPHL BRD2 BRD4 BRINP1 BRIX1 BRMS1L BRPF1 BST2 BTG1 BTG3 BZW2 C11orf24 C11orf68 C11orf96 C12orf43 C12orf76 C14orf119 C17orf67 C1GALT1C1 C1QTNF6 C1QTNF7 C1orf21 C22orf39 C2orf68 C2orf76 C3 C5orf24 C6orf136 C8orf76 CABYR CACNA1H CAMK2N1 CAMKK1 CAMLG CAMSAP2 CANT1 CAP2 CAPG CAPN15 CAPN2 CARD19 CARS1 CASP3 CASP8 CAVIN3 CBL CBLL1 CBX6 CBY1 CCBE1 CCDC107 CCDC12 CCDC127 CCDC138 CCDC141 CCDC167 CCDC184 CCDC191 CCDC34 CCDC6 CCDC71L CCDC85A CCDC85B CCDC92 CCL21 CCL26 CCL5 CCL8 CCN1 CCN2 CCNG1 CCNH CCNK CCNT1 CCT2 CCZ1 CCZ1B CD160 CD320 CD44 CD48 CD52 CD58 CD7 CDC14A CDC42EP1 CDC42EP3 CDC42EP4 CDCA7 CDH13 CDH3 CDIN1 CDIP1 CDIPT CDK17 CDK4 CDK5RAP2 CDKL1 CDKN1C CDKN2C CDO1 CDR2L CECR2 CENPK CENPV CENPX CEP120 CEP15 CEP350 CEP44 CEP68 CEP83 CFAP20 CFAP210 CFAP410 CFAP69 CFH CFL2 CGREF1 CGRRF1 CHCHD5 CHCHD7 CHERP CHKA CHMP1B CHMP6 CHRAC1 CHRD CHST14 CHUK CIAO2B CIB2 CINP CISD1 CKB CKLF CKS2 CLBA1 CLCF1 CLDN10 CLDN12 CLDN4 CLEC11A CLEC16A CLN3 CLN5 CLN8 CLNK CLPP CLPTM1 CLSTN1 CLSTN2 CLSTN3 CMAS CMC4 CMTM3 CMTM7 CNN1 CNPY3 CNTN4 CNTNAP1 COA3 COG8 COL12A1 COL27A1 COMMD4 COMTD1 COPG2 COPRS COPS3 COPS7A COQ8B CORO1A COX11 COX5A COX6B1 COX7A1 COX8A CPAP CPB1 CPNE3 CPSF1 CPSF3 CRACR2A CREB3L2 CREB5 CREM CRIM1 CRIPT CRLS1 CROCC CRTAM CRY2 CRYL1 CS CSNK1E CSRNP1 CSRP1 CST11 CST3 CST7 CSTB CTCF CTDP1 CTNNA3 CTNNAL1 CTPS2 CTSF CTSH CTSO CTU1 CTU2 CUEDC2 CUTC CXCR3 CYB561D2 CYB5B CYB5D1 CYB5R2 CYB5R3 CYBRD1 CYCS CYFIP2 CYP7B1 CYTH2 CYTH3 CYTIP D2HGDH DAB1 DAGLB DAP DAPK3 DAZAP2 DBP DCAF16 DCAKD DCLRE1C DCP1A DCTPP1 DCUN1D5 DCXR DDAH1 DDR2 DDX21 DDX49 DDX50 DDX51 DEAF1 DEFB124 DENND2C DEPP1 DESI1 DGCR6L DGKB DGKD DGKI DHRS4L2 DHRS7 DHX15 DHX29 DHX9 DIS3L DLAT DLG2 DLST DLX5 DMAP1 DNAAF11 DNAAF2 DNAJB1 DNAJC12 DNAJC18 DNMBP DNMT1 DNPEP DNPH1 DNTTIP2 DOCK7 DOLK DPF2 DPH6 DPM3 DPY19L3 DPY30 DPYSL3 DRAXIN DRG1 DRG2 DROSHA DSEL DUS1L DUSP1 DUSP10 DUSP12 DUSP5 DUSP8 DUT DYNLRB1 DYRK3 DZIP1L EAF1 EAPP EBAG9 EBNA1BP2 EBPL ECHDC2 ECI1 ECSIT EED EEF1AKMT1 EEF1E1 EEF2K EEFSEC EFEMP1 EFHD1 EFHD2 EFNB2 EFS EGR3 EI24 EID2 EIF1B EIF3E EIF3L EIF4E2 EIF4E3 EIF4EBP3 ELAC2 ELAPOR2 ELF4 ELK1 ELN ELOF1 ELOVL1 ELOVL7 ELP5 EMD EML1 EMP1 ENOPH1 ENOX1 ENTPD6 ENTREP3 EPB41L4B EPHA6 EPHB4 EPHB6 EPHX1 EPS15L1 ERAL1 ERAP1 ERAP2 ERCC3 ERGIC3 ERI3 ERN1 ERRFI1 ESF1 ESYT2 ETHE1 ETS1 ETS2 ETV3 EVC EVC2 EWSR1 EXOC2 EXOSC3 EXOSC4 EXOSC5 EXOSC7 EXOSC8 EXT1 EYS EZH2 EZR F10 F8A1 FABP5 FAH FAHD2A FAIM FAM117A FAM120B FAM133B FAM151B FAM162B FAM171A1 FAM174A FAM177B FAM193B FAM20C FAM50A FANCC FANCD2 FASTKD4 FASTKD5 FAT1 FAU FBL FBRSL1 FBXL12 FBXL22 FBXL4 FBXO17 FBXO21 FBXO7 FBXW8 FDFT1 FDX2 FEN1 FEZ1 FEZ2 FGD3 FGF2 FGF7 FGFR1 FHIP1B FHIP2B FHL1 FHL2 FHL3 FHOD1 FIS1 FKBP4 FKBP7 FLVCR1 FMC1 FOSB FOSL1 FPGS FRMD6 FSCN1 FST FSTL3 FUBP3 FXYD1 FXYD6 FYB1 FYRD1 FZD2 GABARAPL1 GABPA GADD45G GAL GALK2 GARNL3 GAS1 GATA2 GBP1 GBP3 GCDH GCLC GCSH GDF11 GDPD5 GEM GEMIN2 GEMIN6 GET3 GGH GLB1L2 GLIS2 GLOD4 GLTP GLUD1 GMCL1 GNA11 GNAL GORASP2 GOT2 GPAT4 GPC1 GPHRB GPM6B GPN1 GPR137 GPR174 GPR27 GPRASP1 GPRC5A GPS1 GPSM1 GPX7 GRB10 GREM2 GRHPR GRK4 GRK6 GRM7 GSDMD GSK3A GSKIP GSTA4 GSTK1 GSTM3 GSTM5 GSTO2 GSTZ1 GTF2A2 GTF2H5 GTF2IRD2 GTF2IRD2B GTF3C2 GTF3C6 GTPBP4 GTPBP8 GUCY1A2 GULP1 GXYLT1 GXYLT2 GYG1 GZMH GZMM H1-10 H2AC20 H2AC25 H2AX H3-3A H4C11 H4C3 HACD1 HACD3 HAS2 HAUS7 HCST HDAC7 HDGF HDHD3 HDHD5 HEATR1 HEBP1 HECW2 HEG1 HES4 HEXB HEXD HIC1 HIC2 HIF3A HIKESHI HIRA HIVEP3 HLCS HMBS HMGXB4 HMOX2 HNRNPA1L3 HNRNPF HOXA5 HOXA9 HOXD10 HOXD11 HPRT1 HPS3 HRAS HS6ST1 HSBP1 HSD17B11 HSD17B7 HSF1 HSH2D HSPA1A HSPA1B HSPB8 HSPBP1 HTR2A HTRA1 HYOU1 ICE1 ID1 ID3 IDH3A IDI1 IER5L IFI6 IFNAR2 IFRD2 IFT22 IFT54 IFT80 IGFBP1 IGFBP3 IKBKB IL10RB IL12RB2 IL17D IL2RB IL32 IL6 ILF2 ILK IMPA2 INAFM1 INO80C INPP5F INSIG1 INSYN2A INTS1 IPO11 IPO5 IRAG1 IRF3 IRF7 IRF9 IRGQ ISCA1 ISG15 ISOC1 ITGAD ITIH4 ITK ITM2C ITPKB ITPR1 JAK2 JAK3 JAM3 JKAMP JMJD8 JTB JUNB JUND KAT6B KAT8 KATNAL2 KATNIP KBTBD7 KCND3 KCNIP4 KCNJ8 KCTD11 KIAA1549 KIAA1614 KIF14 KIF9 KIZ KLF12 KLF3 KLF4 KLHDC4 KLHL21 KLHL23 KLHL42 KLRB1 KLRC1 KLRC3 KLRD1 KMT2D KNDC1 KPNA1 KPNA2 KRAS KRT81 KRT86 KRTCAP2 KTI12 KXD1 L3HYPDH L3MBTL4 LACTB LAGE3 LAMC3 LANCL1 LANCL2 LARGE1 LARP6 LASP1 LAT2 LCA5 LDAF1 LDHB LDLRAD3 LDOC1 LEFTY2 LHFPL2 LHFPL3 LIN37 LIN7A LIX1L LMBR1 LMBR1L LMNA LRIG1 LRP5 LRRC40 LRRC8B LRRC8C LRRFIP1 LSAMP LSG1 LSM2 LSM3 LSM4 LSM5 LSR LTBP1 LTO1 LXN LYPLA1 LYRM1 LYSMD2 MACROD1 MACROH2A2 MAD2L2 MAFG MALSU1 MAN1A1 MAN1C1 MAN2C1 MAP1LC3A MAP1S MAP2K1 MAP2K7 MAP3K2 MAP3K20 MAP3K4 MAP3K7 MAP3K8 MAP4K5 MAP7D1 MAPK12 MAPK8IP3 MAPKBP1 MAPRE2 MARCKSL1 MARVELD1 MAST4 MBIP MBOAT1 MCMBP MCRIP2 MCUB MDH1 MDH2 MDK MDM4 MDN1 MDP1 MECR MED1 MED15 MED16 MED19 MED21 MED27 MED30 MED6 MED8 MEIS3 MEMO1 METRNL METTL25 MEX3C MFHAS1 MFSD8 MGST3 MICAL1 MICAL3 MICALL1 MICOS13 MIDN MIMS2 MINDY2 MIPEP MIS18A MLF1 MLF2 MLLT6 MLXIP MMAB MME MMP23B MMP24 MNT MOB4 MOK MOSPD3 MOXD1 MPDZ MPG MPST MRGPRF MRPL12 MRPL13 MRPL15 MRPL2 MRPL24 MRPL28 MRPL32 MRPL4 MRPL54 MRPL9 MRPS10 MRPS15 MRPS16 MRPS2 MRPS23 MRPS24 MRPS25 MRPS31 MRPS35 MRPS9 MSANTD2 MSANTD3 MSRB1 MT-ND4L MT1X MTERF3 MTHFD2 MTHFR MTRR MTX1 MTX2 MVB12A MX1 MYADM MYC MYCBP MYH10 MYL5 MYLIP MYLK MYO19 MYO9B MYOCD MZT2A NAA10 NAA20 NAA30 NAAA NAB1 NADK2 NAGPA NAPG NAPRT NARS2 NAXE NBL1 NBPF26 NCAM2 NCAPG2 NCBP3 NCEH1 NCOA5 NCS1 NCSTN NDNF NDST1 NDUFA10 NDUFA7 NDUFA8 NDUFAB1 NDUFAF8 NDUFB10 NDUFB11 NDUFB3 NDUFB9 NDUFS2 NDUFS8 NDUFV1 NEB NECAB3 NECAP1 NEDD9 NELFB NELFE NEXN NFATC1 NFATC2 NFATC2IP NFATC4 NFE2L3 NFIX NFKB1 NFKB2 NFKBIA NFKBIB NFKBIE NFKBIL1 NFU1 NGDN NHP2 NIBAN1 NINJ1 NIT1 NIT2 NKD2 NKIRAS1 NME1 NOC2L NOP16 NOP2 NOP56 NPC1 NPDC1 NPHP3 NPW NQO2 NR1D1 NR1D2 NR1H2 NR2C1 NR2F1 NR2F2 NR3C1 NR4A1 NRBF2 NRBP2 NREP NSFL1C NSL1 NSMAF NSMCE1 NSMCE3 NSMCE4A NSMF NT5DC3 NTMT1 NTNG2 NUBP2 NUDCD2 NUDT19 NUFIP1 NUP42 NUP62 NUTF2 NXT1 NYNRIN OAF OASL OBSL1 OCEL1 ODC1 OGG1 OOEP ORMDL2 OSER1 OSR2 OTUD4 OTUD7A OXA1L OXCT1 OXSM P3H1 P3H4 P4HTM PABIR1 PABPN1 PACSIN3 PAF1 PAK1 PAK1IP1 PALS1 PAN2 PAPLN PARD3B PARD6G PARP12 PARP2 PATJ PATL1 PAWR PAXX PBDC1 PBLD PCBD1 PCBP2 PCDH18 PCDH7 PCDH9 PCSK1N PCSK5 PCSK7 PDCL3 PDE12 PDE4B PDE4D PDE7A PDGFC PDGFRL PDK4 PDLIM7 PDPN PDZD8 PEDS1 PELI2 PELP1 PER1 PER2 PEX10 PEX11B PEX39 PFDN2 PFKP PFN2 PGAP2 PGAP4 PGM2L1 PGRMC1 PGS1 PHB1 PHB2 PHC1 PHF1 PHF12 PHF5A PHKG2 PHLDA1 PHLPP2 PHPT1 PHTF1 PHYHD1 PIGA PIGB PIGC PIGF PIGH PIK3CA PIK3CB PIM1 PIM3 PIN1 PINX1 PKN1 PLA2G2A PLA2G7 PLAA PLAAT4 PLBD1 PLCH2 PLEC PLEKHA7 PLEKHG3 PLEKHG5 PLEKHH3 PLEKHO1 PLGRKT PLK2 PLK3 PLOD2 PLSCR4 PLTP PLXNC1 PM20D2 PMAIP1 PMEPA1 PMF1 PMP22 PMPCB PMS1 PNPLA2 PNPLA8 PNRC1 PODN POFUT2 POGK POLB POLL POLR1C POLR1H POLR2F POLR2I POLR2J POLR3GL POLR3K POM121C POMC POMT1 POMT2 POP5 POP7 POU2AF3 PPFIA2 PPIE PPIH PPIL3 PPL PPM1A PPP1R12B PPP1R14A PPP1R16A PPP1R21 PPP1R37 PPP2R2D PPP2R3A PPP4C PPRC1 PPTC7 PRCC PRDM4 PRDM8 PRDX2 PRDX4 PREB PRKCG PRKD2 PRKD3 PRKRA PRPF31 PRPF38A PRPS1 PRPSAP1 PRR12 PRR14 PRR5 PRR7 PRRC2A PRRT3 PRRX1 PRXL2A PSENEN PSKH1 PSMA6 PSMB3 PSMD6 PSMD7 PSMF1 PSMG2 PSMG3 PTCD3 PTGDR PTPN1 PTPN2 PTPN21 PTPN22 PTPN23 PTPN4 PTRHD1 PTS PUDP PUF60 PURA PUS3 PWWP3B PXDC1 PXK PXMP2 PXMP4 PYCR2 PYGB PYGO1 PYHIN1 QPCT QTGAL RAB26 RAB32 RAB33B RAB35 RAB40B RABL2A RABL6 RAC2 RACK1 RAD18 RAD23A RAD51C RAI1 RAI2 RALGDS RAMP2 RAMP3 RANBP1 RANBP10 RANBP6 RAP2A RARG RARRES1 RARRES2 RARS1 RASD1 RASSF7 RASSF8 RBBP7 RBFA RBM12 RBM15B RBM42 RBM8A RBMX2 RBMXL1 RBP7 RCE1 RCL1 RCN2 RELB RELT REM1 REPIN1 RERG RFC5 RFK RFX2 RGL2 RGPD8 RGS10 RGS3 RHBDD2 RHOBTB1 RHOH RHOT2 RIC8A RIDA RIF1 RILPL1 RIPOR2 RITA1 RNASE4 RNASEH2B RNASEH2C RNF103 RNF113A RNF114 RNF122 RNF123 RNF149 RNF150 RNF167 RNF187 RNF26 RNF34 RNF5 RNF8 RNGTT RNMT RNPS1 RP9 RPA1 RPA3 RPF1 RPF2 RPGR RPL10 RPL11 RPL13 RPL14 RPL18 RPL19 RPL24 RPL26 RPL26L1 RPL28 RPL29 RPL30 RPL32 RPL35A RPL36AL RPL39 RPL39L RPL41 RPL7A RPL8 RPLP1 RPP21 RPP25L RPP38 RPRM RPS10 RPS12 RPS14 RPS15 RPS15A RPS18 RPS19 RPS21 RPS23 RPS24 RPS27A RPS3 RPS3A RPS4X RPS6KA3 RPS6KA4 RPS6KA5 RPS6KB2 RPS7 RPS8 RRM1 RRP12 RSL24D1 RSPO3 RTL8B RTL8C RTTN RUNDC1 RUVBL1 RWDD3 RYK S1PR2 SACM1L SACS SAMD11 SAMD4A SAMD4B SAMD5 SAMD9L SBNO2 SC5D SCAI SCAMP4 SCAND1 SCG5 SCML4 SCN11A SCO2 SDC2 SDC3 SDHA SDHAF2 SDHD SEC11A SECISBP2 SEL1L3 SELENOI SELENOK SELENOO SEMA3B SEMA3C SEMA4A SENP1 SEPHS1 SEPTIN1 SERGEF SERINC3 SERPINA3 SERPINE2 SERPING1 SERTAD1 SERTM2 SETBP1 SETD9 SF1 SF3B4 SF3B6 SFRP1 SFT2D1 SFXN5 SGF29 SGIP1 SGTA SH3BGR SH3GLB2 SH3KBP1 SH3RF1 SHISA5 SHISA6 SHMT2 SHROOM2 SIAH1 SIAH2 SIDT1 SIGLEC7 SIGMAR1 SIK2 SIRT3 SIRT5 SKA2 SKIC8 SLC10A3 SLC10A7 SLC15A4 SLC17A5 SLC19A2 SLC20A2 SLC25A11 SLC25A17 SLC25A28 SLC25A38 SLC25A39 SLC25A44 SLC25A5 SLC25A53 SLC26A2 SLC27A3 SLC2A8 SLC30A1 SLC35A4 SLC35B3 SLC35E1 SLC37A3 SLC39A14 SLC39A3 SLC41A1 SLC41A3 SLC44A2 SLC48A1 SLC52A2 SLC66A2 SLC7A1 SLC7A5 SLC7A6OS SLCO3A1 SLFN13 SLIT2 SMAD3 SMAD7 SMAD9 SMAP1 SMARCD2 SMDT1 SMG5 SMIM10 SMIM10L1 SMIM7 SMO SMOC2 SMPDL3A SMS SMTN SMTNL2 SMURF1 SMYD4 SNAPIN SNCAIP SNRNP25 SNRNP40 SNRNP70 SNRPD1 SNRPE SNRPF SNTB1 SNX7 SOBP SOCS1 SOCS2 SOD3 SORBS1 SORBS3 SORCS1 SOS2 SOX4 SPACA9 SPAG1 SPAG4 SPAG7 SPATA13 SPATA2 SPATC1L SPDYE2 SPDYE21 SPON1 SPRTN SPSB1 SQLE SREBF1 SREK1IP1 SRF SRGAP1 SRGAP2B SRM SRPRA SRPX SRSF8 SRXN1 SSBP1 SSBP4 SSPN ST3GAL3 ST6GAL2 ST6GALNAC4 ST6GALNAC6 STARD3 STAU1 STIM2 STING1 STK17A STK17B STK24 STK40 STMN1 STN1 STOML2 STRIP1 STS STX2 STXBP5 STYX SUCLG2 SUCO SUDS3 SULT1A1 SURF2 SURF4 SUSD3 SWI5 SYNE1 SYPL1 SYS1 SYTL5 TAB2 TAB3 TACC1 TACC2 TACSTD2 TAF10 TAF1C TAF2 TAF4B TAF5L TAF6 TAFA5 TAGLN TAGLN2 TAMM41 TAP2 TARS3 TATDN2 TBC1D17 TBC1D20 TBC1D22B TBC1D23 TBCB TBPL1 TBX3 TCEA2 TCEAL1 TCF3 TCF7 TCF7L1 TCP11L1 TCTN1 TEF TEN1 TENT4A TENT5C TEX30 TFAM TFB2M TFE3 TGFB1I1 TGIF1 THAP1 THAP11 THAP2 THBS1 THEM4 THG1L THOC6 THSD7A THYN1 TIAM2 TIMM10 TIMM17B TIMM29 TIMM50 TJP2 TLCD2 TLCD3A TM9SF1 TM9SF2 TMEM106B TMEM109 TMEM11 TMEM115 TMEM117 TMEM120A TMEM126A TMEM134 TMEM150A TMEM156 TMEM158 TMEM161A TMEM170A TMEM185B TMEM200A TMEM214 TMEM218 TMEM223 TMEM243 TMEM248 TMEM39B TMEM41A TMEM47 TMEM50B TMEM59L TMEM63B TMEM98 TMIGD2 TMTC4 TMUB1 TMX1 TMX2 TNC TNFAIP3 TNFRSF18 TNFRSF25 TNFSF12 TNFSF9 TOB2 TOM1 TOMM40 TOMM6 TOR1AIP1 TOR1B TOR2A TOX TP53BP2 TP53I13 TP53INP2 TRABD TRAF3 TRAF3IP3 TRAF4 TRAM1 TRHDE TRIB1 TRIM28 TRIM33 TRIM4 TRIM47 TRIM59 TRMT112 TRMT61A TRNT1 TRPM3 TSC1 TSEN54 TSHZ1 TSKU TSPAN17 TST TSTD1 TSTD2 TTC21A TTC7B TTF1 TTI2 TUB TUBA1A TUBA4A TUBB2A TUBB3 TUBB6 TUBG1 TULP3 TWIST1 U2AF1 U2AF2 UBALD1 UBE2A UBE2D2 UBE2I UBE2J1 UBE2L6 UBE2S UBE2Z UBP1 UBQLN1 UBR4 UBXN2B UCK1 UCK2 ULK1 ULK3 UMPS UNC45A UNC50 UNC93B1 UNK UPF3B UPP1 UQCC3 UQCRC1 UQCRC2 UQCRFS1 URGCP USP12 USP2 USP3 USP36 USP42 UTP4 UXS1 VAC14 VAMP1 VAMP2 VCL VEGFB VPS13A VPS16 VPS26C VPS45 VSIG10 VWA1 WARS2 WASHC5 WBP2 WBP4 WDFY2 WDR18 WDR25 WDR27 WDR3 WDR35 WDR4 WEE1 WNT2 WRAP73 WTIP XCL2 XPA XTBD1 XYLT1 YARS2 YBEY YIF1A YIF1B YJU2 YPEL5 YTHDF2 ZBED8L ZBTB43 ZBTB7A ZBTB8A ZC3H12A ZC3HAV1L ZCCHC3 ZCCHC8 ZCCHC9 ZCRB1 ZDHHC1 ZDHHC16 ZDHHC21 ZDHHC24 ZDHHC8 ZFAND2A ZFAND2B ZFAND5 ZFP36 ZFP36L1 ZFP36L2 ZFPL1 ZFTRAF1 ZFYVE21 ZFYVE27 ZHX2 ZMYM1 ZMYM6 ZNF175 ZNF281 ZNF335 ZNF337 ZNF33B ZNF346 ZNF358 ZNF385A ZNF395 ZNF428 ZNF430 ZNF436 ZNF496 ZNF521 ZNF577 ZNF580 ZNF584 ZNF585A ZNF592 ZNF598 ZNF611 ZNF614 ZNF639 ZNF677 ZNF682 ZNF683 ZNF703 ZNF713 ZNF714 ZNF749 ZNF75A ZNF77 ZNF791 ZNF793 ZNF814 ZNF827 ZNF852 ZNF853 ZNG1A ZNHIT3 ZNRD2 ZNRF1 ZSCAN18 ZSWIM7 ZXDA ZXDB ZXDC ZYX

Column: CTM2-15-e70541-s008.xlsx-DSC1_AMA_vs_CTR_diff_Down_Gene-GeneName
Genes (1287): AAAS AADACL2 ABCA3 ABCC3 ABHD11 ABHD14A ABHD14B ABI3 ABLIM2 ACACB ACADS ACAT2 ACKR1 ACKR2 ACKR3 ACKR4 ACP2 ACSF3 ACTA2 ADAM33 ADAMTS19 ADAMTS2 ADAMTS7 ADAMTS8 ADAMTS9 ADAP2 ADGRG1 ADGRG3 ADGRL4 ADIPOR1 ADIRF AFAP1L2 AGA AGFG2 AGPAT2 AGR2 AGTRAP AIFM2 AK1 AKAP6 AKR1B1 ALAD ALDH3A2 ALDH5A1 ALDOC ALG8 ALOX15B ANAPC15 ANG ANGPT1 ANGPTL4 ANKH ANKRD35 ANKRD39 ANKRD44 APOA1 APOC1 APOC2 APOC3 APOE APOO ARAP2 AREG ARG1 ARHGAP15 ARHGAP18 ARHGAP30 ARHGAP9 ARHGDIB ARHGEF26 ARID3A ARID3B ARL3 ARMC7 ARPC1B ARSD ARSL ASAH1 ASL ASPN ATAD2 ATG9B ATOH8 ATP13A3 ATP2B4 ATP2C2 ATP5IF1 ATP5MG ATP6AP1 ATP6V0C ATP6V0E1 ATP8A1 ATP8B4 ATRIP ATRNL1 AVPI1 AVPR1A B2M B3GAT3 B3GNT8 B4GALT3 B9D1 BABAM2 BACE2 BAMBI BBLN BCAP31 BCO2 BDH2 BGLAP BIRC3 BMP1 BOLA2 BOLA2B BORCS7 BORCS8 BRF2 BSCL2 BSG BST1 BST2 C10orf143 C11orf86 C16orf89 C18orf32 C1GALT1 C1GALT1C1 C1QB C1QL1 C1QTNF1 C1QTNF6 C1QTNF7 C1orf226 C1orf35 C1orf53 C2CD4B C2orf76 C3 C4orf33 C8orf58 CA11 CA12 CABCOCO1 CABLES1 CACNA2D3 CADM1 CALB2 CALD1 CALM2 CAMP CAP2 CAPG CARD11 CARHSP1 CARMIL1 CATSPERB CAV2 CBX4 CCDC107 CCDC159 CCDC180 CCDC69 CCDC73 CCDC85B CCDC88C CCL14 CCL2 CCL23 CCL3 CCL4 CCL5 CCL8 CCSER1 CCZ1B CD151 CD1D CD2 CD24 CD247 CD248 CD302 CD320 CD37 CD52 CD53 CD59 CD68 CD69 CD7 CD74 CD79B CD81 CD82 CD96 CDA CDC42SE2 CDH2 CDH5 CDHR1 CDK5 CDKN2C CDO1 CECR2 CELF2 CENPF CEP20 CFAP410 CFH CFL2 CHD9 CHMP5 CHRD CHST1 CHST3 CHSY1 CISH CITED2 CKB CLDN10 CLDN20 CLDN3 CLDN4 CLDN5 CLEC12A CLEC2D CLEC7A CLMB CLNK CLPTM1L CLSTN1 CLSTN2 CLSTN3 CLTB CLTRN CLU CMC1 CMIP CMTM8 CNEP1R1 CNN1 CNN2 CNPY2 CNR1 CNTN4 COL1A1 COL24A1 COL26A1 COL27A1 COL4A6 COLEC11 COMT CORO1A COTL1 COXFA4 COXFA4L3 CPA1 CPAMD8 CPB1 CPD CPEB4 CPM CPNE1 CPXM2 CRACR2B CRB2 CRIP2 CRLF1 CRMP1 CRYBG1 CRYGN CSF1 CSF2RB CSGALNACT1 CSMD1 CSPG4 CST11 CST7 CTDSPL CTSB CTSC CTSD CTSH CTSK CTSO CTSV CTSW CTSZ CUTA CXCL14 CXCR4 CYB5R1 CYB5R3 CYBA CYFIP2 CYP26B1 CYP39A1 CYP3A5 CYSLTR1 CYTIP DAAM1 DAB2IP DAGLA DAPK2 DBNDD2 DBP DBR1 DCBLD1 DCN DCPH1 DCTN6 DDA1 DDX60 DECR2 DEFB1 DEFB124 DEGS1 DENND1B DEPP1 DEPTOR DERL1 DHFR DHRS3 DHX36 DIPK2B DIRAS2 DIXDC1 DKK1 DLG5 DMKN DNAAF1 DNAH14 DNAI1 DNALI1 DNASE1L1 DNLZ DOCK10 DOCK8 DOK2 DPF3 DPP3 DPP6 DPT DPY19L3 DRP2 DZIP1L ECHDC3 ECM1 ECM2 EDNRB EEF1AKMT1 EFEMP1 EFEMP2 EGFL7 EGR2 EHD4 ELMOD1 ELOB ELOVL1 ELOVL3 EMC10 EMC4 EML2 EMP2 ENG ENHO ENPP3 ENTPD1 ENTPD3 EOMES EPCAM EPHA2 EPHB6 EPSTI1 EPYC ERBB3 ERG28 ERGIC2 ESYT3 ETS2 EVI2B EXT2 EZR F10 F12 F2R F3 FABP5 FADS3 FAH FAM135A FAM167B FAM174A FAM194C FAM20A FAM89A FBLN5 FBN2 FBXO6 FCER1G FDX2 FGG FGR FHL2 FILIP1L FKBP1B FKBP7 FLI1 FMNL2 FNBP1L FOXP1 FPGS FREM1 FRMD3 FSCN1 FST FSTL3 FUNDC1 FYB1 G0S2 GAA GAL GALE GALNS GALNT17 GALNT18 GAS1 GAS7 GATA2 GATA3 GCA GCOM1 GET1 GFOD1 GGT5 GHDC GHR GIMAP1 GIMAP6 GLB1L2 GLB1L3 GLMP GLRX GLT8D2 GM2A GMFG GMNN GNA15 GNG2 GNGT1 GNLY GNPTAB GNPTG GPAA1 GPHRA GPLD1 GPM6B GPR155 GPR157 GPSM1 GPSM3 GPX3 GPX8 GRAMD1A GRAMD1B GRIN2D GRK5 GRM7 GSPT2 GSTA1 GSTM4 GSTT2B GTF2H5 GULP1 GZMA GZMB GZMH H4C11 H6PD HACD1 HAGH HAGHL HCFC1R1 HCLS1 HCST HDAC9 HDHD3 HEMK2 HEPH HERC6 HES1 HES4 HEXA HEXB HEXIM2 HIGD1A HIP1R HLA-DMA HLA-DPA1 HLA-DQA1 HLA-DRB1 HLA-DRB5 HMGN3 HOMER2 HOPX HOXD11 HPCAL1 HR HSD11B1 HSD17B1 HSD17B12 HSD17B13 HSD17B14 HSD17B6 HSD17B7 HSH2D HSPA2 HTR2B HTRA3 ID1 ID3 IER3 IFI27 IFI44 IFI44L IFI6 IFIT1 IFITM10 IFNAR2 IFT27 IGF2 IGFBP1 IGFBP3 IGFBP4 IGFBPL1 IKZF1 IKZF3 IL10RB IL18 IL1R2 IL2RB IL33R IMPA2 INAFM1 ING1 INHA INMT INSIG2 IP6K3 IQGAP2 IRAG2 IRAK4 IRF7 IRF9 IRX3 ISG15 ISLR ISLR2 ISYNA1 ITGA1 ITGA3 ITGA6 ITGAD ITGAX ITK ITM2A ITPK1 ITPKC JKAMP KANK3 KCNA4 KCNB1 KCNE3 KCNJ8 KCNMA1 KCNMB4 KCNQ5 KCTD12 KIAA1549 KIAA2013 KIF26B KIFC3 KIR2DL3 KIR2DL4 KLF15 KLF2 KLHL26 KLK3 KLRB1 KLRC1 KLRC2 KLRC3 KLRD1 KLRK1 KNDC1 KRT18 KRT19 KRT23 KRT7 KRT8 KRT81 KRT86 KYNU LAG3 LAMA4 LAPTM4A LARP4 LAYN LCLAT1 LCN1 LCP2 LDLRAD4 LDOC1 LEFTY2 LENG1 LEPR LEPROTL1 LFNG LGR4 LIG4 LILRB3 LIMA1 LIMS2 LIN7B LIPC LOX LPAR1 LRIG1 LRP12 LRPAP1 LRRC1 LRRC15 LRRC32 LRRC38 LRRC8B LRRC8C LRRFIP1 LSAMP LTBP1 LTBR LUM LY6E LY96 LYG1 LYNX1 LYPD2 LYSMD1 MACROD1 MACROH2A2 MAGED2 MAML3 MAN1B1 MAOA MAOB MAPK7 MASP1 MAST4 MATK MBLAC1 MBP MBTPS2 MCAM MCFD2 MDH2 MDK MDN1 MED29 MEF2C MEGF9 MEST METRN METRNL METTL22 METTL27 MFAP4 MFGE8 MFSD6 MGAT4A MGAT5 MGST2 MIEN1 MILR1 MINDY4 MINPP1 MISFA MIX23 MLC1 MLLT11 MMAB MMP11 MMP23B MMP9 MOCS2 MORN4 MOSPD1 MOSPD2 MPDZ MPV17 MRAS MRC2 MRPL12 MRPL33 MRPL37 MRPL48 MRPL52 MRPL53 MRPL54 MS4A2 MS4A4A MS4A7 MSLN MSMO1 MSR1 MT-CO2 MT-ND4 MT1X MTFR1L MTHFD2L MTLN MUC16 MX1 MXRA7 MXRA8 MYDGF MYL12A MYL9 MYLK MYLK3 MYO1D MYOCD MYZAP NAA38 NAGK NAGPA NAP1L3 NBPF1 NBPF10 NCALD NCAM1 NCF4 NCK1 NCOA4 NCSTN NDFIP2 NDNF NDRG4 NDST1 NDUFA13 NDUFA3 NDUFA7 NDUFAF8 NDUFC2 NDUFS2 NDUFS7 NDUFS8 NEB NECTIN2 NEGR1 NFASC NHERF2 NIBAN1 NICOL1 NID2 NINJ1 NIPAL3 NKD1 NKG7 NOL4L NOMO1 NOS1AP NPC2 NPDC1 NPHP3 NPR3 NR1D1 NR4A2 NR4A3 NTRK1 NUDT16 NUDT2 OAF OASL OCIAD2 ODAD3 OLFM1 OLFML2B OLFML3 OLR1 OMD ORMDL2 OSBPL3 OSGIN2 OTULINL OXA1L OXCT2 P3H3 P3H4 P4HA3 PAEP PAG1 PAGE4 PAM PAMR1 PAQR7 PARD3B PARP10 PARPBP PARVG PBXIP1 PCBD1 PCCB PCDH17 PCDH19 PCDH20 PCDH7 PCDHB16 PCSK1N PDE1A PDE4D PDGFC PDGFD PDGFRA PDGFRL PDZK1IP1 PECAM1 PEG10 PER3 PERP PEX11A PEX11B PEX3 PEX6 PFDN4 PGD PGRMC2 PHACTR4 PHEX PHYHIP PIEZO2 PIGP PIGX PIK3AP1 PIK3CD PIK3R6 PIN1 PKP2 PLAUR PLCE1 PLCG2 PLEK PLIN1 PLOD1 PLPP3 PLVAP PMEPA1 PNKD PNP PNPLA2 PODNL1 POLE4 POLR2I POLR2J POLR2K POLR2L POLR3GL PON2 PPDPF PPFIBP1 PPIF PPP1R15A PPP1R16B PPP1R21 PPP5C PRCP PRDX4 PREX1 PRF1 PRIMA1 PRKCH PRKX PRL PROSER2 PRR15 PRR5 PRRG4 PRXL2A PSORS1C1 PTGER4 PTGIR PTP4A3 PTPMT1 PTPN22 PTPRC PTPRG PTPRJ PTTG1IP PWWP3B PXYLP1 PYGL PYGM PZP QPCT QSOX1 RAB11FIP1 RAB18 RAB31 RAB3IP RABGGTA RABL2B RAC2 RACGAP1 RAI2 RAMP3 RANGAP1 RAP1A RARRES1 RARRES2 RASAL3 RASGEF1B RASGRP2 RASIP1 RASL11B RBKS RBM4B RBP1 RBP4 RCE1 RCN2 RCN3 REM1 REN RGCC RGL1 RGS1 RGS10 RGS2 RGS5 RHBDD3 RHEB RHOB RHOH RHOU RIMKLB RIN1 RIN3 RIOX2 RIPOR2 RNASE4 RNASE6 RNASEH2C RNASEK RNASET2 RND2 RNF125 RNF14 RNF167 RNF39 RNLS ROBO2 ROS1 RP9 RPH3AL RPP25 RPP30 RPS6KA2 RRP7A RSAD2 RSPH3 RTKN2 RXFP1 S100A1 S100A10 SAMD11 SAMD9 SAMD9L SAMSN1 SAPCD1 SAR1A SARAF SAT1 SAXO6 SBSN SC5D SCARB1 SCG5 SCML4 SCN11A SCNM1 SCOC SCUBE3 SDC1 SDC2 SDF2L1 SDF4 SDHAF2 SDR42E1 SEC11C SELPLG SEMA3A SEMA3B SEMA3C SEMA4D SEMA6A SEMA6D SEMA7A SERPINA3 SERPINA6 SERPINB2 SERPINB8 SERPINE1 SERPING1 SGCE SGCZ SGK1 SGSH SH2D2A SH3BGR SH3BP4 SH3BP5L SHB SHROOM2 SHTN1 SIDT1 SIGLEC7 SIL1 SIPA1L1 SIRAL1 SIRT6 SKAP1 SKAP2 SKIL SKP1 SLC10A3 SLC16A10 SLC1A1 SLC25A4 SLC26A11 SLC29A1 SLC2A12 SLC31A2 SLC35A2 SLC35C1 SLC35D1 SLC35F1 SLC37A1 SLC38A1 SLC39A2 SLC39A4 SLC39A6 SLC39A8 SLC40A1 SLC44A2 SLC6A6 SLC7A2 SLF1 SLFN12L SLFN13 SLFN5 SLIT3 SLPI SMAD6 SMAD9 SMARCB1 SMCO3 SMIM1 SMIM3 SMIM30 SMOC2 SMYD2 SNAPIN SNX25 SOAT2 SORCS1 SOX18 SPAG1 SPATA20 SPATA33 SPDYE2 SPHK1 SPINK2 SPN SPRY2 SPSB1 SRBD1 SRGN SRPX SSR4 ST3GAL5 ST6GAL2 ST6GALNAC3 ST8SIA4 STAC2 STAMBPL1 STAP1 STAP2 STAT1 STAT4 STMN1 STMN2 STMP1 STOX2 STYK1 STYXL1 SUB1 SUCO SULF1 SULT1A1 SUSD5 SUSD6 SYK SYNDIG1 SYNGR1 SYNGR2 SYNPO SYPL1 SYTL3 SYTL5 TACSTD2 TAFA2 TAGAP TAGLN TANC2 TAPBPL TARS3 TBC1D10C TBC1D2 TBCC TBX2 TCEAL1 TCEAL3 TCEAL4 TCF21 TCIM TEC TECR TEF TEN1 TENM4 TESC TFF3 TFPI TFPT TGFBR1 TGM1 TH THAP7 THEMIS THSD7A THY1 TIAM1 TIFA TIMM17B TIMP2 TIMP3 TLE2 TLE5 TLE6 TLN2 TM2D1 TM4SF1 TM7SF2 TM9SF2 TMBIM6 TMCO1 TMED3 TMEM106C TMEM108 TMEM128 TMEM132A TMEM14A TMEM156 TMEM160 TMEM164 TMEM167A TMEM17 TMEM176A TMEM176B TMEM191C TMEM216 TMEM238 TMEM255B TMEM26 TMEM265 TMEM33 TMEM47 TMEM59 TMEM98 TMIE TMIGD2 TMX3 TNFRSF18 TNFRSF21 TNFRSF4 TNFRSF8 TNFSF13B TNMD TNS3 TOGARAM2 TOM1L1 TOX TPD52 TPGS2 TPRA1 TPTE2 TRAF3IP3 TRAPPC14 TRAPPC2L TREM1 TRIM29 TRIM67 TRMT44 TRMT61A TRPC6 TSC22D3 TSEN15 TSNAX TSPAN4 TSPAN6 TSPAN9 TSPO TSTD1 TTYH3 TUBA3D TUBA3E TUBA4A TXK TXNRD2 TYROBP UBASH3B UBE2L6 UBXN8 ULBP2 UNC5B UNC5C UPP1 UQCC2 UQCR10 UQCR11 UQCRQ USP18 USP28 VAMP2 VAMP8 VAV3 VCAM1 VMA22 VOPP1 VPS37B VTN VWA1 WASHC1 WFDC2 WIPF1 WLS WNK3 WNT10B WNT3 WNT4 WNT5A WNT5B WNT6 WTAP WWC1 XCL1 XCL2 YIPF2 YJEFN3 YJU2 ZAP70 ZBTB6 ZDHHC12 ZDHHC2 ZDHHC21 ZFYVE28 ZNF138 ZNF414 ZNF415 ZNF441 ZNF506 ZNF526 ZNF528 ZNF600 ZNF641 ZNF683 ZNF814 ZNF883 ZSCAN9 ZWINT

Column: CTM2-15-e70541-s008.xlsx-DSC1_AMA_vs_CTR_diff_Up_Gene-GeneName
Genes (439): ABCA1 ABL2 ACAA2 ACE ADAMTS12 ADD3 ADGRD1 ADGRG2 ADGRL2 AFF4 AHNAK2 AIDA AKAP8 ALDH1A3 ALDH9A1 ANGPTL2 ANKRD13B ANP32B ANXA5 ANXA7 AOX1 APLP2 APOD APOL6 APP APPL1 ARC ARHGAP20 ARHGAP24 ARID1B ARID5B ARIH1 ARL6IP1 ASAP1 ASXL1 ATF3 ATF4 AUTS2 BACH1 BCAT1 BIN1 BLOC1S6 BMP8B BRD2 BTG1 BZW2 C1orf21 C2 CADPS2 CALM1 CAMLG CAV1 CBLB CCDC80 CCNL1 CD44 CDC42EP1 CDV3 CENPW CFD CGA CHIC2 CHMP4B CHRDL1 CHST15 CHSY3 CILP CLIC4 CLK1 CNTROB COL15A1 COL1A2 COL6A1 COL6A2 COL6A3 CORO6 CPNE8 CRIP1 CRY1 CSH1 CSRNP1 CST3 CTBP2 CTNNAL1 CTNND2 CTTNBP2 CUL3 CUX1 CYP1B1 CYP4B1 DDX5 DGKI DIAPH2 DIO2 DNAJA1 DNAJB1 DNAJC3 DTX4 DUSP16 EBF1 ECI2 EEF1B2 EFCAB13 EFNB2 EGR1 EIF1AX EIF2S3 EIF3L EIF4A3 EIF4B EIF4H EIF5A ELOVL5 EMC9 EMILIN2 EMP1 ENPEP EPB41L3 EPC1 ERN1 ETF1 EXT1 FAM20C FBLN1 FGF10 FN1 FNDC3B FOS FOSB FOSL1 FUS FYN GADD45A GALNT13 GASK1B GBE1 GEM GFPT2 GJB2 GLCCI1 GLS GNG4 GP1BB GPBAR1 GPC6 GPNMB GPR153 GPRC5A GSN GTF2B H2AX HDLBP HEBP2 HERPUD1 HILPDA HK1 HNRNPA3 HNRNPC HPSE2 HSP90AA1 HSPA9 HSPB8 IFITM2 IFITM3 IFT57 IGBP1 IGFBP5 IMPDH2 IQSEC1 IRAK3 ITGA5 ITGAV JAM2 JAZF1 JUN KANK2 KCNK1 KCNK6 KCNS2 KDM5B KIF1B KITLG KLF3 KLF4 KLF6 KPNA2 KPNB1 LAMA2 LAMB1 LCP1 LDHA LHFPL3 LMCD1 LMNA LPP LRIG3 LRP1 LRRC23 LRRN2 LTBP4 LUZP1 LY6K LYN MAFF MAGI1 MAMDC2 MAP1LC3B MAP3K8 MATN2 MCL1 MED13 MED13L MEDAG MGP MLPH MRPL18 MRPS24 MRTFA MSX1 MSX2 MYC MYH9 MYLIP MYO16 NBEAL1 NCOA7 NFAT5 NFE2L3 NFKB1 NFKBIZ NMT2 NOP53 NRBF2 NRIP1 NRP1 NSA2 NTAN1 NUFIP2 NUP153 NXN OPTN OSBPL10 OSBPL8 OTUD1 OVCH1 PABPC1 PABPC4 PAFAH1B1 PAK3 PANX1 PAPLN PAPSS2 PBK PBX1 PCLO PCSK6 PDE8B PDGFRB PDZRN3 PEAK1 PEG3 PELI2 PGBD5 PHLDB1 PHLDB2 PIM1 PITPNA PITPNB PKDCC PLAGL1 PLEKHG2 PLEKHM2 PLK2 PNPLA8 PNRC1 PNRC2 PPM1L PPP1R10 PPP1R12A PRDM6 PRICKLE2 PRKCA PRNP PROCR PTGDS PTN PTPN11 PTPN5 PTPRM PTPRU PUM1 PXDN PXN QKI RAB13 RAB27A RAB27B RAB32 RAB7A RAB7B RABGEF1 RASAL2 RASSF4 RB1CC1 RFTN1 RGS16 RHOBTB3 RHOQ RLF RORA RPL10 RPL12 RPL13A RPL18A RPL27A RPL3 RPL31 RPS11 RPS20 RPS26 RPS29 RRAD RSRC2 SAMD4A SASH1 SAV1 SCARA5 SCGB1D2 SCGB1D4 SCUBE2 SDK1 SEC24A SEMA5A SERPINE2 SERPINF1 SESN2 SFRP2 SH3D19 SH3PXD2A SH3PXD2B SIRAL2 SLAIN2 SLC16A1 SLC24A3 SLC25A36 SLC35E2B SLC43A2 SLC5A3 SLC8A1 SLCO5A1 SLFN11 SND1 SNED1 SNX29 SNX9 SOCS3 SOD2 SOD3 SON SOX5 SPAG9 SPATS2 SRPK1 SRSF5 SSC5D SSPN STAG1 STARD13 STON1-GTF2A1L SUGT1 SULF2 SVIL SYNPO2 TAF13 TAF4B TBC1D23 TBK1 TCEAL9 TCF7 TENT5A TES TEX14 TGFBR2 TGFBR3 THAP2 THBS2 THSD4 TIPARP TLE1 TLE4 TMEM132C TMEM196 TMEM263 TMT1A TMTC1 TNXB TOP1 TPT1 TRIB1 TRIM25 TRIO TRPC4 TSC22D2 TSHZ2 TUBB2A TUBB3 TWIST1 TYMP UAP1 UBAP1 UBXN1 ULK4 USP7 VAMP5 VCAN VCL VCP VGLL3 VPS13B WAC WDR74 WNK1 WSB1 WWOX YAP1 ZBED3 ZBTB16 ZBTB20 ZBTB7C ZCCHC24 ZEB2 ZFAND3 ZFAND5 ZFHX4 ZFP36L2 ZFPM1 ZMIZ1 ZNF880 ZSWIM6

Column: CTM2-15-e70541-s008.xlsx-DSC2_AMA_vs_CTR_diff_Down_Gene-GeneName
Genes (664): ABCB8 ABHD14A ABHD14B ABI3BP ABLIM3 ACOT7 ACP5 ADAM33 ADI1 ADIRF AEBP1 AFF3 AGA AIG1 AK1 ALCAM ALDH5A1 ANGPT2 ANTKMT APLP1 APOA1 APOC1 APOC3 APOE AREG ARG1 ARHGAP15 ARHGAP26 ARL2 ARSD ARSL ASAH1 ASPN ATP5IF1 ATP5MJ ATP5MK ATP6V0B ATP6V0C ATP6V1E1 ATP6V1F ATP8B4 B2M B3GNT2 B3GNT8 B4GALT4 BBLN BCAP31 BOLA3 BORCS7 BRF2 BSCL2 BST2 BTD C18orf32 C1QB C1QL1 C1QTNF6 C1QTNF7 C2orf76 CALM2 CAPZA1 CARD11 CARHSP1 CARMIL1 CCDC170 CCDC6 CCDC73 CCL23 CCL3 CCL3L1 CCL4 CCL8 CD151 CD247 CD302 CD68 CD7 CD74 CD79B CD81 CD96 CDC42SE2 CDKN1C CEP72 CFH CHCHD10 CHCHD5 CHLSN CHMP5 CHPF CHPT1 CHRD CLDN20 CLDN23 CLEC2D CLIP3 CLSTN2 CLU CMC1 CNPY2 COL14A1 COL24A1 COMT COMTD1 CORO1A COTL1 COX16 COX17 COX6C COX7A2 COX7B COX8A COXFA4L3 CPA1 CPA4 CPB1 CPD CPEB4 CRB2 CREB3L1 CRLF1 CRMP1 CRYGN CTDSPL CTSB CTSD CTSL CTSO CTSZ CYB5R1 CYB5R3 CYBA CYP3A5 DAAM1 DAB2 DCN DCPH1 DDA1 DDHD1 DDRGK1 DDX24 DEPP1 DERL1 DHRS9 DHX33 DHX36 DICER1 DIRAS2 DIXDC1 DNAI1 DOCK10 DOCK8 DPT DRP2 DYNLRB1 DYNLT3 ECM1 EFEMP1 EHBP1 EIF4E ELOVL1 EMC10 EMC7 EMP2 ENHO ENPP1 ENTPD1 EPAS1 EPSTI1 EPYC ERBB3 ERGIC2 ERLEC1 ERP29 ESYT3 ETS2 EXT2 EZR F12 FAM199X FAM217B FAM89A FBLN5 FBN2 FBXO9 FKBP11 FMNL2 FNDC3A FRMD3 FSTL3 FUNDC1 FXYD1 FXYD5 GABARAPL2 GAL GALNT18 GAS6 GBA1 GCA GDF7 GET1 GGT5 GLB1L2 GM2A GMFG GNLY GPLD1 GPR155 GPSM1 GPX4 GRAMD2B GRIPAP1 GTF2H5 GULP1 GZMA GZMB H1-2 HACD4 HAGH HAND2 HCFC1R1 HDAC9 HERC6 HERPUD2 HEXB HIGD1A HLA-A HLA-C HLA-DMA HLA-E HLX HNRNPAB HOMER2 HOPX HOXA9 HP1BP3 HSD17B14 HSPA2 HSPB6 IER3 IFI27 IFI35 IFI44L IFI6 IFNAR2 IFT27 IGFBP1 IGFBP3 IGFBPL1 IKZF3 IL18R1 IL1R2 IL2RB IL33R ING1 IP6K3 IQGAP2 IRF7 ISCU ISG15 ISLR ITFG1 ITGA1 ITGA3 ITK JAK2 JKAMP KANK3 KCNA4 KCND2 KCNJ8 KCNMB4 KCNQ5 KCTD2 KDELR3 KIAA0040 KIAA1549 KLF2 KLHDC8B KLK3 KLRC1 KLRC2 KLRC3 KRT23 KRTCAP2 KTN1 LAGE3 LANCL1 LARP4 LDLRAD4 LEPROTL1 LFNG LGR4 LILRB3 LIMA1 LIMCH1 LMO7 LRP11 LRRC15 LRRFIP1 LSAMP LUM LY6E LYNX1 LYPD2 MAN1A1 MAOA MAP3K5 MAP7 MAPK14 MBOAT2 MCFD2 MCUR1 MDFIC MDN1 MED29 MEF2C MERTK MESD MEST METAP2 METRN METRNL METTL27 MFAP4 MFSD6 MGAT4B MICAL2 MICOS13 MIEN1 MLLT11 MME MMP11 MMP9 MNAT1 MOCS2 MOSPD1 MOSPD2 MRPL33 MRPL38 MRPL52 MS4A7 MT-ND4 MTHFD2 MTLN MX1 MXRA7 MYDGF MYH10 MYL12A MYLK3 MYZAP NAA38 NBDY NCALD NCAM1 NCOR1 NDNF NDUFA13 NDUFA3 NDUFA5 NDUFAF3 NDUFC1 NDUFC2 NDUFS2 NDUFS6 NDUFS8 NECTIN2 NFASC NHERF2 NICOL1 NKD1 NKD2 NKG7 NPC2 NR1D1 NR2F1 NR2F2 NR4A2 NR4A3 NRG2 NTRK1 NUDT16 NUDT2 OAS3 OBP2A OMD ORMDL2 OSBPL11 OSBPL3 OTULINL P4HTM PAEP PAFAH1B2 PALLD PAPSS1 PARVA PBXIP1 PCBD1 PCDH20 PCDHB16 PCTP PCYOX1 PDGFRA PDZK1IP1 PEMT PEX11A PFDN4 PGD PGRMC2 PHACTR1 PHACTR4 PHKG1 PIEZO1 PIGP PIN1 PKP2 PLA2G7 PLAUR PLCL1 PLIN1 PLP2 PLPP3 PLSCR4 PLXDC2 PNP PNPLA2 PODNL1 POLE4 POLR2J POLR2K POLR2L PON2 PPDPF PPFIBP1 PPM1H PPP1CB PPP1R16A PPP1R35 PRKACB PRKCH PRKX PRL PRR15 PRRG4 PRXL2A PSENEN PSMD10 PTPMT1 PTPN13 PTPRC PTPRD PTPRG PTRH1 PTTG1IP PURA PVR QSOX1 RAB11FIP1 RAB18 RABAC1 RABL2B RAI2 RALBP1 RALGPS2 RAMP1 RANBP2 RASGRP2 RBM8A RBP1 RBX1 RCAN1 RCN3 REN RESF1 REX1BD RGCC RGL1 RGS1 RGS10 RNASE1 RNASE4 RNASEH2C RNASEK RND3 RNLS ROCK2 RP9 RPH3AL RPS19BP1 RPS6KA2 RRAS RSAD2 RXFP1 S100A1 S100A11 S100A13 SAMD11 SAMD3 SAMD9 SAMD9L SAMHD1 SAMSN1 SARAF SCUBE1 SDC2 SDF4 SEC11C SELENOM SELENOT SEMA3A SEMA3B SEMA3C SEPTIN10 SERINC1 SERPINA3 SERPING1 SESTD1 SGCE SGK1 SH2D2A SIGLEC7 SIL1 SIRAL1 SKAP1 SKP1 SLC16A10 SLC1A1 SLC1A2 SLC25A4 SLC29A1 SLC2A12 SLC35C1 SLC35F6 SLC44A2 SLC49A4 SLC61A1 SLC66A3 SLC7A2 SLX9 SMAD6 SMAP2 SMARCB1 SMIM3 SMIM30 SNRPG SNRPN SOWAHC SPAG1 SPARCL1 SPRYD7 SRBD1 SRD5A3 SREK1IP1 SRGN SRP19 SSR1 ST6GAL2 ST6GALNAC3 STAMBPL1 STARD3NL STAT4 STMN1 SUB1 SUCO SUMF2 SYNDIG1 SYNPO SYPL1 SYT11 TAGAP TBPL1 TCAF1 TCIM TCOF1 TCTA TESC TFF3 TFPI TGFBR1 THSD7A THY1 TIFA TIMM17B TIMP4 TLN1 TM2D1 TM4SF1 TM7SF2 TM9SF2 TMBIM4 TMBIM6 TMED10 TMED3 TMEM108 TMEM147 TMEM14A TMEM176A TMEM176B TMEM204 TMEM208 TMEM209 TMEM33 TMEM50A TMEM59 TMEM98 TMX3 TNFRSF21 TOR1AIP2 TPGS2 TPP1 TPRA1 TRAPPC1 TRAPPC2L TRIM67 TRIQK TRMT112 TRMT44 TSC22D3 TSLIG3A TSPAN14 TUSC2 TUSC3 TXNDC12 TXNDC15 TXNIP TYROBP TYW3 UBE2D1 UBE2M UBL5 UCP2 UNC5B UPP1 UQCC2 UQCR10 UQCR11 USP18 VAMP2 VEZT VKORC1L1 VPS37A VPS41 VTN WIPF1 WNK3 WNT4 WNT5A WNT6 XCL1 XCL2 XG YIPF2 YIPF4 YJEFN3 YWHAE YWHAH ZDHHC12 ZDHHC2 ZFYVE21 ZNF683 ZNF704 ZNF749 ZNF770
